Paper: PMC4669196
Gene lists read by software from the paper's tables and supplementary files (Rummagene). Names were converted to human gene symbols, whatever the organism studied; row order is not kept.

Column: v1.xml-Table_1-PRR
Genes (9): DDX60, DDX41, ZBP1, TLR9, DHX9, DHX36, PYHIN1, IFI16, AIM2
